Paper: PMC12569157
Source: Rummagene, which extracts columns of genes from supplementary tables. Genes are given as human symbols even where the study used another organism, and not in the table's order.

Column: 41598_2025_21495_MOESM2_ESM.docx-0-Gene_symbol
Genes (81): ACAA1 ACKR2 ACVR2B ANO10 ARPP21 CCDC13 CCK CCR4 CCR8 CLASP2 CMTM6 CMTM7 CMTM8 CNOT10 CRTAP CSRNP1 CTDSPL CTNNB1 CX3CR1 CYP8B1 DCLK3 DLEC1 DYNC1LI1 EIF1B ENTPD3 EPM2AIP1 EXOG FBXL2 GASK1A GLB1 GOLGA4 GORASP1 GPD1L HHATL HIGD1A ITGA9 KLHL40 KRABD1 LRRFIP2 LYZL4 MLH1 MOBP MYD88 MYRIP NKTR OSBPL10 OXSR1 PDCD6IP PLCD1 POMGNT2 RPL14 RPSA SCN10A SCN11A SCN5A SEC22C SLC22A13 SLC22A14 SLC25A38 SNRK SS18L2 STAC SUSD5 TMPPE TRAK1 TRANK1 TRIM71 TTC21A UBP1 ULK4 VILL VIPR1 WDR48 XIRP1 XYLB ZBTB47 ZNF619 ZNF620 ZNF621 ZNF662 ZNF860

Column: 41598_2025_21495_MOESM3_ESM.xlsx-Supplementary_Information_2-Supplementary_TableS4_279_methylation-associated_downregulated_genes_in_NPC
Genes (277): ABAT ABHD6 ACSBG1 ADRB1 AHNAK2 AK1 AK7 AKR1C3 ALCAM ALDH1A3 ALDH1L1 ALDH3B2 ANKRD35 ANKRD37 ANKRD45 ARHGAP18 ARMC2 ARMC3 ATP12A B3GNT7 BASP1 BCL6 BEST4 BHLHE41 BMPR1B C16orf54 C7 C7orf57 CABCOCO1 CBX7 CCDC146 CCDC17 CCDC69 CCDC78 CCL28 CCN2 CCNO CD19 CD1C CD1D CD22 CD72 CDKL2 CFAP251 CFAP299 CFAP90 CFAP95 CGN CH25H CHST6 CHST9 CIB1 CIMAP1B CIMIP1 CKB CLDN23 CLDN7 CLIC3 CLIC6 CLIP4 CLMN CLU COBL CRIP1 CRYM CST6 CWH43 CXCL14 CXXC5 DHCR24 DNAAF11 DNAAF4 DNAH10 DNAI1 DNAI3 DNAJB13 DNER DRC11 DRC9 DYNLT5 DZIP1L DZIP3 ECRG4 EFHC2 EFHD2 ELL3 EML6 ENKUR ENPP4 EPAS1 EPS8L2 GMDS GPRC5A GRAMD1C GRHL1 GSTA1 GULP1 HES1 HINT3 HS3ST6 HSPB8 IFFO2 IFT172 IFT57 IL1R2 IL20RB INAVA IQUB IRAK2 KCNE1 KCNE3 KIF21A KLF2 KLF4 KLF5 KLHDC7A KLRB1 KRT14 KRT23 KRT24 KRT4 KRT6A KRT6B KRT7 LCN2 LGALS3 LMO2 LMO7 LNX1 LRP10 LRP11 LRRC10B LRRC34 LRRC46 LTF LZTFL1 MALL MANSC1 MB MBOAT2 ME1 MEF2C MEIS1 MGLL MORN3 MPP7 MPZL3 MT1E MTSS1 MUC16 MYO1D MYO5B NBEA NCF1 NEK5 NFIA NME5 NMU NR4A2 NSUN7 NUCB2 ODAD2 OSBPL10 OSBPL6 OSCP1 OTUD1 OXTR P2RY1 PAX5 PCP4L1 PCSK5 PDZD2 PIGR PLAAT2 PLBD1 PLCE1 PLCG2 PLEKHH1 PLS1 POU2AF1 PPL PROS1 PRR15 PRSS23 PRUNE2 PTK6 PTPRZ1 RAB37 RAB38 RALGPS2 RBKS RBM20 RDH10 RGS22 RHCG RHOU RHOV RHPN2 ROPN1L RPS6KA2 RSPH1 RSPH3 RSPH9 S100A2 SASH1 SCIN SCNN1A SELENBP1 SERPINB1 SERPINB6 SERTAD4 SGMS2 SH3BGRL2 SIX1 SLC16A5 SLC16A9 SLC22A16 SLC22A4 SLC2A10 SLC34A2 SLC44A4 SLC4A11 SLPI SNX31 SOBP SORBS2 SPA17 SPAG17 SPEF1 SPEF2 SRD5A2 ST6GALNAC1 STAP1 STEAP4 SYNGR1 SYTL2 TACSTD2 TCEA3 TEKT2 TEKT3 TEX9 TMEFF2 TMEM125 TMEM154 TMEM190 TMEM40 TMPRSS11B TMPRSS11D TNFRSF21 TP53INP2 TPPP TRNP1 TSHZ2 TTC12 TTC22 TTC29 TTC9 TUBA1A TUBA4B TUBB2A TUBB3 UBL3 UBXN10 UPK1B VAMP5 VILL VNN1 VPREB3 VWA3B WDR38 WDR54 WFDC2 ZBBX ZBTB7C ZFYVE21 ZMYND10 ZNF185
